Paper: PMC11717128
Source: Rummagene, which extracts columns of genes from supplementary tables. Genes are given as human symbols even where the study used another organism, and not in the table's order.

Column: iovs-66-1-11_s002.xlsx-BCC_markers-gene
Genes (1085): MAD2L1, ZNF185, TBX3, CKS1B, DSG1, KRT6B, RGS10, EVI2B, KLF9, HHEX, TMEM176B, IFNK, EDNRA, LXN, CYTIP, BHLHE40, TCF4, A4GALT, DUSP4, IGFBP4, RNF222, IL2RG, PLAU, PRSS22, TRPV2, SDR16C5, TFAP2A, HCAR2, TDRD3, PLAUR, IDS, TTC39C, MSMO1, CAV1, GYPC, PAPPA, GPATCH4, RHOBTB3, CYP27B1, WDFY1, GMFG, DSP, GTSE1, GINS2, HSPH1, EFNA1, BCAN, TMCC3, EDNRB, LY6D, BMX, FYB1, IL2RA, TRAP1, C1S, BCAM, NME1, ITGB3BP, RRM2, REEP4, APOC1, TNFRSF18, FAM111A, NPM3, PPP2R5C, FABP5, GREM1, HAGH, TACSTD2, PHIP, CLEC14A, RAB25, TRMT1, COL3A1, IFFO2, ENTPD1, KIFC1, CLDN6, PODXL, LPAR1, MITF, ECE1, ALOXE3, CTSF, PHGDH, TFAP2C, TAGLN3, CXADR, ANPEP, TM4SF1, NICOL1, CENPK, DCTPP1, BICDL2, DST, CD69, IDO1, NCOR2, IVNS1ABP, EPN3, VAMP5, MAP1B, PID1, FAM25A, IL1RN, ATIC, MIS18A, AXL, RAP2B, ARRDC4, PRMT9, AIFM2, NRG1, GJB3, METTL5, IL3RA, ASNS, HR, FCER1G, GLA, PSMC3IP, KRT18, CAMK2N1, MCOLN3, GNA15, STC2, CEBPA, ALKBH2, ARL6IP5, SLC7A11, MS4A7, CXCR4, TNS4, SEMA3C, CAPN3, IGFBP7, IL36G, ADORA2B, SLC1A4, PAICS, IGF2BP2, KIF23, KIF20B, CDCA7, NOC3L, FLT1, CD2, COXFA4L3, CDC42EP3, GIPC1, ACVRL1, PITPNC1, GMNN, ALDH1A3, ARHGDIB, LGALS3BP, LOXL2, DAPP1, UBE2T, GPSM3, EBNA1BP2, MYO1G, TBC1D4, MSC, GJB5, IRF6, GFPT2, PYGB, FERMT1, TMEM132A, CRB3, CLDN5, SMAD1, TIPE1, SELENOM, ZNF354A, GPR132, NIFK, CCND2, SOX10, WIPF1, DSG3, TNFRSF4, CDK1, NMB, PBXIP1, CNFN, PDPN, COL6A2, ADAP2, SERPINB4, ARC, PARVB, TINCR, GLTP, DNASE1L3, MFAP4, KCNN3, LAMB3, CD93, TUBB2B, ELOVL4, LPXN, MCM3, GIMAP7, GCNT2, CENPH, CTSK, PLEK2, CDC6, RAMP1, PLA2G4D, CSF2RA, ZNF143, VIM, MT1M, NFKBID, TRAT1, PLPP3, TNFRSF1B, FNBP1, SOAT1, CD48, SEPTIN6, ANKRD22, CFAP251, CALML5, NBL1, PCDH1, CST6, RHOJ, THBS1, RAD51AP1, COL1A1, PMEL, CHAF1A, PSIP1, SASH1, CD3G, KIZ, TMEM40, DLG1, CDCP1, CAVIN3, APOBEC3A, ADAM19, GJA1, PDLIM3, JCAD, ATAD5, CTNNAL1, FTH1, KLF10, TMPRSS4, PLXNC1, CCNA2, GPX3, RASD1, RAD50, SEMA6A, SYNGR1, DMKN, KRT6A, HCST, FCHSD1, CYBA, DEFB1, OVOL1, DYNLT3, PLA2G4E, TMSB4X, CDC42SE2, SPRR2B, RGCC, STMN1, CARD16, IGFBP3, IL7R, SFRP1, PERP, LYZ, PAK1IP1, RHOF, SGIP1, ATP2B4, LSP1, HLA-DOB, IRX2, SYTL3, FEN1, ADGRL4, GLMP, STRIP2, FRMD4B, FXYD5, RAB38, ST14, CDC42EP1, HLA-DRB1, MMP1, MCM6, RHBDL2, VMO1, CENPW, PRNP, KLF4, APOD, APOLD1, MRPL1, SBSN, F3, SOX18, LGALS7B, RUNX3, ZEB1, BICC1, TRAF1, ITM2A, CADM1, PTPRC, SOX17, SPOCK2, PECAM1, ADO, TRAK2, SMC4, CYRIA, SRGN, MAL2, MT1E, LAMA4, SIGIRR, CA8, MAP3K7CL, GRHL1, CXCL3, SGO1, ARL5B, RASSF8, CXCL2, VRK1, MRPL44, CDSN, KRT80, TMEM79, CD7, SERPINB5, RHOQ, HLA-DPB1, CD40, SPRY1, VASN, SDC1, HLA-DMB, TATDN1, ARMC9, KYNU, STEAP4, HLA-DQA2, BATF, GPR137B, CDH5, PCNA, AKAP12, ZNF385D, BCAT1, CPQ, LIF, CHST2, BOLA3, FAM111B, STC1, ABI1, TNNT1, MT1G, LTB, PTGDS, RFC4, PYGL, PTGES, RFLNB, ELF3, S100A8, MME, PINX1, PHLDA3, TYMS, PNLIPRP3, HLA-DRB5, CDK6, LAT, LRRC1, GSTK1, ITGA6, KLK7, AFAP1L1, KRT7, KIAA0040, CTSD, EPS8L1, CLSPN, TRIP13, PGF, JAML, ITGA2, EPB41L3, LCE1C, RRS1, ITGA1, SDHA, HMG20B, KCNE4, MCM7, CSRP2, MYLIP, ACP7, LYPD1, CAPN1, MYBL2, ZNF750, TIMP3, EPHB3, MMP3, AK1, RAD51, SPRR1B, PAOX, CRLF2, HLA-DQA1, CREB5, VSNL1, CBX6, CCR7, HSPA1A, IL36RN, FGD6, TCIM, WNT5A, FAP, PSAT1, TBC1D7, CCNE1, STEAP1, CD86, POLR1G, PJA2, SPRR2E, TNFRSF9, PKIB, SLC39A8, KIF22, C19orf33, IRF4, PLVAP, SLC25A4, ABCA12, MBP, CLEC11A, SPRR1A, CYP27A1, CDH13, RORA, ST3GAL4, STK17B, F2RL3, DUSP7, RHOD, IFI27, PCLAF, BIRC5, RNF39, FGF2, CCNB1, TRIM16, NPR2, RFC3, SNCA, CLEC2B, TLE1, MDFI, HILPDA, LAMP3, PHACTR1, GPR171, SFRP2, UBE2C, TENM2, GPR68, RNF223, BCL2L11, SUCO, CSTA, CLK1, TGFA, LCE3D, ETNK1, A2ML1, H2AX, MFGE8, N4BP2L1, FILIP1L, WEE1, PLEKHA5, TM4SF19, GJB2, TSC22D3, ANXA1, HMGB2, APOL3, FARSB, IL6, GJB4, MLPH, GPRC5C, ARRDC3, RND1, GALNT6, SCARF1, RGS1, PTK2B, PAG1, GTF2H5, PDE4DIP, LTV1, KRT75, CNKSR1, CRYAB, HLA-DPA1, TNFAIP6, PRRX1, HSD17B11, IL24, SLC16A10, KRTDAP, CHEK1, MTAP, TMEM45A, KANK3, HLA-DMA, CDCA5, EPCAM, ABCG1, RXYLT1, MCM4, PIM1, CD3E, C15orf62, CRISPLD2, TYR, CD96, MMP2, H2AJ, TAGLN, IVL, MALL, HELLS, KMT2A, CD200, PLBD1, CD247, BIRC3, CENPF, POU2F2, NUSAP1, ADGRF1, SERPINB2, CXCR6, PHLDA2, SKA2, SARAF, NQO1, PTGIR, LAMC2, BDH1, ACOT7, ISG15, CDH3, TCF19, FBXO2, GPAT3, GASK1B, RSRC2, CTSS, ATAD2, ESAM, MYCT1, WNT9A, WFDC5, THEMIS2, ID2, LMNB1, PDGFRB, ARL4A, DCN, SUN1, EPHX3, TGM1, TMPO, TBC1D1, HES4, RAC2, SMAP2, PPP1R10, CKAP2, MCM10, CORO1A, SLC2A3, WDR74, GBP2, SOX9, MMP9, PBK, JUP, CERS3, ITPKB, LGALS1, ANGPTL2, COL15A1, PTGR1, LYPD3, RARRES2, FNIP2, SMC2, ANTXR2, TPM1, GPR183, APOE, CXCL16, SDR9C7, NDRG2, F2RL1, MYL9, IL1R2, YDJC, MXD1, CXCL1, KRT8, KRT15, NDST1, CXCL8, PFN2, LEPROTL1, PSEN2, COL5A2, ST6GALNAC4, SPARC, CYSRT1, AREG, CDK2, PKIG, HCAR3, COL17A1, LAD1, SKA3, ZEB2, COL1A2, CLDN1, MSH2, PNRC1, EEF1E1, AQP3, PLAT, CSF3, MXI1, TDRP, KLC3, FBXO5, TPM2, A2M, HLA-DRA, TACC3, TRIM29, KLK11, ASF1B, PDGFC, NHSL1, PIK3IP1, CYB561A3, TNFSF13B, ADIRF, BOP1, DEGS2, H2AC25, RCN3, GATA3, DCT, TES, ATF3, MEST, CDC42EP5, LST1, HEPHL1, DPH2, CD83, PTHLH, EML4, KITLG, LRRC32, ANKRD37, PCK2, PRRX2, SH2D5, PLP1, PCOLCE, CKB, DUSP10, PI3, SKIL, SPI1, DSC2, QPCT, CEACAM1, MLANA, TWIST2, TSPAN15, MCM5, ADAMTS12, MMP14, SOD3, VARS1, TFPI, NCOA7, PDCD4, F2R, RBP1, TSEN15, LGALS7, BMAL2, SOCS1, CD37, NFIB, PRCP, CERS6, ARG2, CD74, PNPT1, SLC2A1, SULT2B1, LPAR6, RUVBL1, CKLF, CLIC2, CREB3L2, GSDMC, SPRR2A, CD52, MBIP, TMPRSS11D, TOP2A, ORC6, NHERF2, PSD4, CENPU, GNG11, BNIPL, TSPAN33, RALGAPA2, CD24, NR4A1, HPSE, FRA10AC1, GNPTAB, ETV4, MKI67, TNFRSF14, AIMP2, DPYSL2, RNASE7, CLDN7, SAMSN1, ZFHX3, KLF5, SDCBP2, MBOAT2, STK4, CD276, ZWINT, TP53, ANXA6, B3GNT5, RACGAP1, S100A7, SMIM5, TPMT, TMEM45B, DIAPH3, MAOA, SACK1A, SLC9D1, KCNK6, LCE3E, ICAM1, CCL22, ACAP1, SNAI2, ATF5, CDKN2B, IL32, EGFR, ADAMTS4, PLIN2, MCOLN2, CPEB2, CSRP1, IL1R1, IL10RA, CKAP2L, NEURL1B, ENG, FN1, AKR1B1, RHBDD2, MEDAG, PYCR1, PTPRE, CCN2, RNASET2, ZWILCH, SSPN, MYLK, TNFSF10, GRHL3, CTPS1, ALOX12B, KIF2C, OASL, CRCT1, KIT, CENPN, EHF, C1orf74, CLEC2D, HABP4, ADRB2, COL18A1, EGFL7, FADS3, RNASEH2A, DUSP2, IFI6, SMIM3, CDT1, COXFA4L2, HMGN3, GOLIM4, TXNIP, SERPING1, C1R, TAF1D, MFSD12, ZMYM5, TM4SF18, DOCK4, RHCG, SOX4, SERPINB3, CLDN4, UHRF1, CDC42EP2, FOS, PPP2R5B, ARL13B, THBD, DDR2, LAPTM5, RGS3, ALOX5AP, COL6A1, GLIS3, DPT, ANGPT2, S100A9, LCK, IL11, DSEL, TRPM1, OLFM1, TMPRSS13, GJB6, ARSG, ID4, GRAMD2B, FKBP10, P2RY10, ADAMTS9, BDKRB1, BMERB1, TPX2, CCL20, L1CAM, BCL2A1, REL, SERPINB9, HMGN2, TP53I11, CDC20, NECTIN4, LRRC8A, DEPP1, DIO2, EPAS1, CFD, GRB7, AMPD3, CYB5R1, RNF213, RAMP2, DUT, HCLS1, LCP1, BCL2, CDH1, KLK10, MPZL3, EPS8, MGP, COL4A1, S100A16, TYRP1, MCAM, LYN, TIMP2, CALCRL, SASS6, S100A4, S1PR1, CRY1, TVP23A, PRC1, PSMB9, RHOV, LURAP1L, DAB2, LYPD5, HOPX, HS3ST1, TTC9, G0S2, S1PR4, SINHCAF, GGCT, GPRC5A, GPR157, KRT16, DKK3, B2M, SLPI, SPARCL1, KCNK1, WIPI1, TYROBP, KCNAB2, FEZ1, GMPR, CDKN2A, DSTYK, AURKB, KRT5, FGF7, RGS12, PAX3, DLX2, RRP9, PPT1, EGR2, NXF1, HAUS8, MELK, PMAIP1, PCMTD1, HMOX1, ERF, GLRX, GADD45G, SCNN1D, JUN, TTC39A, NIPAL1, EREG, RRAGD, SERPINF1, NNMT, COTL1, FAM180A, KLK5, ISG20, DRC11, CNRIP1, GANC, FCMR, KRT6C, NINJ1, CREG1, NXPH4, EGR1, CAPNS2, EVL, TBC1D16, FXYD3, ITGB8, PRSS3, DUSP6, BGN, ABCA1, PDGFRA, RGS2, TRIM63, HJURP, COL4A2, GEM, IDI1, GGH, CPE, KLRB1, MGST2, GPM6B, DNAJB1, ALDH3A2, SERPINE2, RASGRP3, SERPINE1, THBS2, TK1, S100A14, CYTH3, CCDC80, ADAM8, GPR143, TSHZ1, SERPINA1, CD53, SERPINB1, RNF152, COL6A3, CTHRC1, AHR, IL13RA2, BTG2, SPRR2D, HACD1, LUM, ANTXR1, GPR65, C11orf96, RAPGEF5, ERG, RAET1G, RGS5, HLA-DQB1, LIMD2, IFITM2, CA2, NUF2, GPAT4, IL4I1, KRT17, AHNAK2, BCL6B, STK10, PITX1, RHNO1, FRMD8, SELE, FRZB, ST8SIA4, TMEM255B, HLA-DQB2, EMCN, PKMYT1, CD3D, KRT19, PMP22, CST7, TENT5A, AKR1C1, INPP4B, ST3GAL1, FMN1, SLCO4A1, POSTN, GSDMA, PLK2, NCAPG, HNRNPL, TIE1
